Paper: PMC4391973
Gene lists read by software from the paper's tables and supplementary files (Rummagene). Names were converted to human gene symbols, whatever the organism studied; row order is not kept.

Column: v1.xml-Table_1-RefSeqName
Genes (16): DAG1, PLXNB1, DOCK3, CELSR3, MAPKAPK3, TREX1, CISH, LAMB2, FBXW12, GNAT1, SEMA3B, SLC25A20, CACNA2D2, RASSF1, BSN, UCN2
